Paper: PMC10645393 (part 2 of 2)
Gene lists read by software from the paper's tables and supplementary files (Rummagene). Names were converted to human gene symbols, whatever the organism studied; row order is not kept.

Column: jci-133-169200-s102.xlsx-Table_S12_NU7441_DEGs-Supplementary_Table_S12_NU7441_DEG_list; jci-133-169200-s102.xlsx-Table_S12_NU7441_DEGs-Unnamed_4
Caption: Supplemental tables 1-21
Genes (25): TMPRSS4 TWIST1 SAT1 GPR162 FABP5 SELENOP DHRS2 PRAME S100P TRDN PKP1 PDK4 F3 MYL9 HSPB8 KCNJ8 VGF MAFB IGSF9 CACNA1D LXN PCDHB6 FLVCR2 TMEM98 NR4A1

Column: jci-133-169200-s102.xlsx-Table_S13_AZD7648_DEGs-Supplementary_Table_S13_AZD7648_DEG_list; jci-133-169200-s102.xlsx-Table_S13_AZD7648_DEGs-Unnamed_4
Caption: Supplemental tables 1-21
Genes (43): MYBL1 CNTN4 SMARCA1 MUC13 NTNG2 KIFC3 MAP2 LAT2 HLX SLC16A3 LMO4 AQP3 TWIST1 CHGB TNC MAP1B GATA3 AGR2 COL19A1 TSPAN8 SOCS2 NDRG1 MAPK4 P2RY1 FZD4 UGT2B15 PDK4 CX3CL1 PREX2 LPL TNFSF15 COL2A1 MAGEC2 LITAF CLU NFIB ADRA2A SDC2 COL9A2 TIMP1 FAXDC2 VCAN FBXO32

Column: jci-133-169200-s102.xlsx-Table_S14_AR-V_DNA-PK_DEGs-Supplementary_Table_14_Overlapping_DEG_list_from_CWR22Rv1-AR-EK_cells_depleted_of_AR-V7_and_treated_with_DNA-PK_inhibitor_NU5455
Caption: Supplemental tables 1-21
Genes (302): TERT CFAP70 SH2D5 TFPI DTX3L KCNK5 S100A11 ZNF10 ZNF618 APBA2 NTN5 HGF VPS9D1 PRAME EGR3 SEC31B EMP2 KBTBD3 GPRC5A PSTPIP2 PRTFDC1 RBM24 HR BDH2 MEX3A ERMAP CUEDC1 FDXR RHOBTB3 DLX3 BRSK1 ESR1 AADAT PHF11 KIAA0513 SLC12A6 H3C10 NGFR TSPO ATCAY ADAMTS1 MTFP1 MCM2 PPP3R2 EXTL2 H2BC21 MET PLA2G4F SYT12 AMIGO2 ADORA1 GAL SORT1 RBM47 STXBP6 ANXA9 FAM228B PRMT2 NPL VSTM2L ABCC6 CC2D2A MFSD2A ZBED6 PKP1 ELK3 TRDN MAP7D2 ZFYVE28 PTBP2 SAGE1 ADCY7 PARP12 STC2 CAB39L ATP2A3 PHLDA3 IGFBP2 ZNF540 VGF SGK3 LASP1NB KCNJ3 TNS4 LRRC8A NRROS PPFIA2 PRIMA1 HAP1 UGT2B15 SH3GL2 HEXIM1 CRABP1 PRR16 MGLL SP110 HOXC10 OCIAD2 TSGA10 MPHOSPH9 NR4A1 RPRM TRIM66 SLC16A7 ANKRD30B MSANTD1 ALPK3 ABCA12 BANK1 ZNF493 PLPP1 NAMPT CHRM1 TMEM121 E2F2 CLIP3 ABCC2 SLITRK6 ERV3-1 IL36RN AMN UNC5C APEX2 HMGCS2 VIL1 HOXC12 CEMIP NRXN1 TPD52L1 A1CF MKNK1 GSAP CEP290 SLC8A2 UGT2B10 RGS10 EPHX4 SLC44A3 HNMT CERS4 POU3F2 MAPKAPK3 HOPX FOS CDH17 DNAI7 DUOX1 SLC16A3 QDPR PCED1B PGPEP1 HNF1A CLXN SLC6A9 NIPAL2 TFF1 STOM SAMD14 TMEM144 LGI2 NPR1 RYR1 DENND1C TMEM45A GRIP2 COL3A1 BRIX1 SELENOP KLC3 JUN C3orf80 PHF19 TMEM91 ZNF462 TLE5 GINS3 WNT7B KAZALD1 IGDCC4 TNXB DCLRE1B GNB4 AGAP2 B3GLCT MYO1A LSM11 APOLD1 NOSTRIN JDP2 TYRO3 PLIN2 GSDMB LYSMD2 SLC39A8 TRAF3IP2 SLIT2 COL2A1 EBF2 ADRB2 VEGFB VWA2 IQCN SLC18B1 STARD10 NEURL1 NET1 CAMKV CTSK RAB31 CYP2S1 PPP1R1B TNFSF15 KLHDC8A MSN INHBB BCHE ACP3 CFAP43 SLCO2B1 PRSS21 SI POLR3G BTN3A2 ELOVL2 PCDHB6 H2AC6 TSPAN11 MR1 TSLP AMPH FBXO2 FA2H PCDHB11 TOX3 GPNMB FBLN1 PARP14 NLRP1 EPOP KCNJ8 SIX2 SLC7A8 HBA2 GIPC3 SLC29A1 DNASE1 MCM5 SYTL5 LONRF2 DBNDD1 NPAS1 ACSM3 CPNE7 CCDC51 FAM161B PPP1R14A SLC6A11 RYR2 NEK5 ST8SIA6 PSMB9 MUC13 ZIC5 GADD45A NPTX2 PLEKHB1 DTX3 GPR162 GPRC5C PEX11G APOL2 MT1G MYBPC1 GNG4 GLDN HPCAL4 PLEKHA2 HBA1 TMEFF2 SRRM4 CDCA7 MUC5AC PDIA2 CHST13 S100P PLLP MIEF2 DHRS2 ZNF365 ITGA5 PCDHB7 TWIST1 CA12 VPS8 TENM2 SYT4 DNAAF3 OSBPL3 RUNX2 GTF2IRD2B EGLN3 FLT4

Column: jci-133-169200-s102.xlsx-Table_S14_AR-V_DNA-PK_DEGs-Unnamed_2
Caption: Supplemental tables 1-21
Genes (471): DNASE1 CIP2A AUNIP ZBTB7A SKA3 DSC2 CLSTN3 PTMA PIM1 GADD45G MCM6 TSPAN12 TLE5 MTHFD2 ATCAY CIT GIPC3 SOX9 G2E3 LRSAM1 CDCA8 ANXA9 UBE2E3 GM2A CEP152 ACP3 MAFF TUFT1 SENP1 CASP7 NCAM2 TMEM143 BRIP1 APOLD1 NKPD1 RUMY1 HSPA5 ARL4C FANCM SMC2 TICRR BORA IRAK2 TEAD1 BRMS1L C1QL4 NDUFB4 HGD ATAD5 SLC30A10 FEN1 ELL2 CDH12 ZCCHC24 ZBTB41 DAPL1 ALOX15 TMEM209 ATAD2 KCTD12 TRIP13 NPTX2 MTSS2 CENPQ KIF26A CALCOCO1 SEMA4A BLZF1 MAPKAPK3 H2BC12 GNG4 CACNA1D RSPH1 NUCKS1 RMI2 LIPH BUB1B UBE2C MPHOSPH9 DEPDC1 GINS4 WDHD1 MAD2L1 PRIM1 RPS6KB1 FIRRM HSPB6 NCAPG2 RDH5 NPTX1 CDC7 PCBP4 TYMS KIF14 SGK2 HPGD ZNF718 KCNJ3 GABARAPL1 TMT1A RTTN ABHD14B ATP12A POLE2 ZNG1A SLC43A2 CDK17 POLA2 PPFIA2 OGFR TTK RFC4 GEN1 RAD1 DEK SYT12 CDC20 H3C6 MCM4 KIF24 ESCO2 TMC4 PLOD2 TP53INP1 SYTL1 HOOK1 CCNB1 RALYL ENPP1 GLYCTK CASP8AP2 PCED1B STON1 ADAMTS1 STK40 RUMY2 MAN2B1 E2F7 ZDHHC18 OSTC H2AC25 HK2 ORC3 ERCC6L SMIM13 RAD51 CKAP2L HOXC13 MCM8 CDKN1A FADS2 FMO4 FBXO5 VGLL4 MIS18BP1 TRANK1 SI LRP11 ARHGAP19 DHFR COL5A2 OSBPL5 SMC1B STAP2 ZNF492 RUMY4 H1-2 RFC5 KLHL42 DNALI1 SLC25A29 FAM111A HMGB2 APLN CDH23 CTSO MAL2 FANCD2 SLC12A6 ZNF519 CCNB2 PMEPA1 STIL SYNJ2BP TINAGL1 NID1 PLEKHB1 IRS2 PLAAT3 TMPO NUDT14 WDR76 SPDL1 SRRM4 PRIMA1 PTPRA EFHD1 FKBP5 RAD51AP1 RRM2 KIF11 GADD45B KLF11 HELLS C9orf152 DGKA CDC25C MYOF TRPS1 PALLD IKZF2 MYBL1 LRR1 TMC6 DNAJC18 TPM4 KNSTRN KLHL1 MXRA8 ARHGEF3 KIF13B CENPK UHRF1 CNOT6 HMMR REEP6 LIN52 TSC22D3 BRCA2 AMOTL1 PCNA PRPH CREBL2 DYRK1B HOXC12 H2AC6 BDP1 SLC22A31 NOXA1 ANG EXO1 LDHD HES7 IL17RC PBRM1 TMTC1 KIF18B ANGPTL4 CDC6 SLC7A8 HJURP INPP5A DENND5A MKI67 SCUBE2 PBK USP28 ALX4 PLA2G4F HAUS6 FADS1 TNFRSF19 ULK3 ZIC5 KIF15 RALGAPA2 FOS LMNB1 HOXC10 ACBD4 MTBP DMC1 HAPLN3 CYP1A2 ZFP36L2 PSTPIP2 MIS18A CHRM3 BPNT1 NDC80 CCDC80 NEIL3 RTKN2 ACE ZWINT MCAM SATB1 CDIPT S100A11 NHSL3 TLCD3B RRM1 SYT4 ESR1 TDRD6 ZFTA NUF2 ST8SIA6 XRCC2 ADM SLC47A1 TRADD ZNF217 STX12 C18orf54 HOPX RAB25 ACBD7 JUN HEXIM1 POGLUT3 DNA2 FOXO4 DCAF5 TYRO3 MELK BCL2L11 TRMT112 DPYSL5 ITGA5 EEF1A2 POLQ CENPH PLEKHA2 TPD52L1 CCDC159 HMGCS2 MAP1LC3A GINS1 SIX2 RFC3 HGF PBXIP1 BMP6 ALG12 ERI2 DHRS2 UNC45A FZD2 SPSB1 CPAP DLX1 REEP4 LPGAT1 CCNE2 S100P DUSP2 NUP155 PLXNB3 CORO1A MCM10 OTOP3 ADORA1 SLIT1 NAMPT KLF9 REEP2 C1orf21 ARHGAP11B AP1S3 UBE2T KHNYN AADAT CDH7 FOXD4 KIF20B MAGOHB PLEKHG2 ZDHHC16 ARMCX4 CDCA7 BRCA1 FANCI STOM CNTN3 GPR35 FOXP4 PNPLA7 NCAPG EME1 NIF3L1 SPRYD3 ZNF827 RNF223 GINS3 CKAP2 CMC2 MT1E KLC3 MASTL CCDC18 RBMS2 STEAP1 IL36RN BLM LRRCC1 KCTD9 CCSAP ELAPOR1 PMP22 ARHGAP11A PSIP1 GMIP SP110 DUOX1 HSPG2 MSH2 PARPBP CDK1 CCDC177 ALDH3A2 STRIP2 PLA2G4A RMI1 GYS1 OSBPL3 E2F2 AAK1 ENPP5 RAD54L RIT1 CCNA2 CENPI SLC39A13 ANKRD52 MGME1 ARHGEF10 ALDH1L2 SMC1A GRAMD1A GOT1 CDH18 EFNB2 BRIX1 MT1G FBLN1 TOP2A TTBK2 SLC5A8 E2F1 KNTC1 AVPR1A SPAG5 TIPE1 LIN9 ZNF385A AMIGO2 CLDN11 PTGS2 MT1X JMJD7 BRME1 RIBC2 ATP8A1 CLSPN CLGN SFN MCM3 RAD54B LIG1 MMS22L TNFSF15 H2BC21 H3C10 STARD10 HABP4 GNPDA1 BARD1 PHETA1 FANCB SMC4

Column: jci-133-169200-s102.xlsx-Table_S14_AR-V_DNA-PK_DEGs-Unnamed_4
Caption: Supplemental tables 1-21
Genes (137): EGR1 FOS QSOX1 TRIB1 DUOX1 SNX32 MAFB BRIX1 H2AC11 CHRNA2 NAMPT SP110 E2F2 SI PLEKHA2 VASH2 ATCAY RHOQ KCNC4 CDCA7 LPCAT4 PRICKLE2 SIX2 ST8SIA6 TMEM125 TYRO3 ADORA1 SSTR1 DHRS3 HOXC12 S100A11 NPTX2 H2BC21 FBLIM1 GPM6A FMNL3 LRFN4 SLC7A8 GRIN3A TNFRSF12A DHRS2 INMT TBX2 ATOH8 PSTPIP2 ACP3 IL36RN ITGA5 REG4 ZIC5 HGF PPFIA2 PREX2 OSBPL3 TNC HOXC10 FSTL1 TSPAN1 SRRM4 PLA2G4F MYLK DDN TJP3 SNAI2 EPN3 ANXA9 MTHFR PLA2G7 ICAM3 CFD NME4 MT1G PRIMA1 FAS GINS3 LAD1 SLC5A6 IGF1 TIMCC PDK4 THBS1 SPRY1 SYT4 JUN ZFP36 TM7SF2 TP73 SLC38A4 H3C10 RGS2 TNFSF15 STOM TLE5 KCNJ3 GIPC3 SMPDL3B EVX1 TFAP4 DDIT4L TPD52L1 EFEMP1 H2AC6 ADAMTS1 S100P DNASE1 AADAT APOLD1 TMEM45B TEX15 LXN SAT1 SLITRK5 HMGCS2 GNG4 HEXIM1 HOPX KLC3 MAPKAPK3 GSN ZNF385B ESR1 FBLN1 CEMIP2 SLC12A6 MAPK4 SYT12 CTTNBP2 IRF7 TMEM123 PLEKHB1 GHRHR MPHOSPH9 MAPK13 PDE4B STARD10 AMIGO2 PCED1B

Column: jci-133-169200-s102.xlsx-Table_S15_Spliceosome_DEG_KD-Supplementary_Table_S15_Differentially_expressed_spliceosome-associated_genes_in_response_to_DNA-PKcs_siRNA_knockdown; jci-133-169200-s102.xlsx-Table_S16_Spliceosome_DEG_NU54-Supplementary_Table_S16_Differentially_expressed_spliceosome-associated_genes_in_response_to_DNA-PKcs_inhibition_with_1µM_NU5455
Caption: Supplemental tables 1-21
Genes (126): RBM22 PRPF4 PRPF19 DHX8 CDC5L PRPF8 TRA2A SF3A1 PHF5A HSPA1L XAB2 ZMAT2 SF3B6 PRPF38B EIF4A3 SART1 HNRNPK HNRNPA1L2 THOC2 BCAS2 NCBP1 HSPA2 SF3B3 PPIE SNRPD1 SMNDC1 LSM4 SNRNP40 PRPF38A SF3B1 NCBP2 HNRNPA3 HSPA6 RBM17 TCERG1 PRPF3 SF3B2 CWC15 PRPF40A SNRNP27 SF3A3 U2AF2 CTNNBL1 SNRNP70 SLU7 DDX23 PQBP1 LSM6 MAGOH HNRNPC RBM25 SNRNP200 ALYREF HSPA1B HSPA8 DHX38 SNU13 ISY1 PRPF40B CHERP HSPA1A SNRPB2 SNW1 LSM5 PPIH CCDC12 SRSF8 SRSF10 HNRNPA1 SNRPF PUF60 SRSF6 LSM8 SNRPA DDX39B HNRNPU DDX46 LSM3 EFTUD2 TRA2B SNRPG PRPF18 USP39 SRSF3 CRNKL1 DDX5 SF3B5 SRSF9 RBMX BUD31 SRSF7 SNRPA1 DDX42 PRPF6 SF3A2 SRSF4 HNRNPM U2AF1 CDC40 LSM7 SRSF2 ACIN1 THOC3 PRPF31 PLRG1 SNRPB SRSF1 AQR SF3B4 RBM8A LSM2 MAGOHB SYF2 DHX16 DHX15 SNRPE SNRPD3 U2SURP TXNL4A SNRPC SNRPD2 PCBP1 THOC1 PPIL1 SRSF5 WBP11

Column: jci-133-169200-s102.xlsx-Table_S17_Spliceosome_DEG_NU74-Supplementary_Table_S17_Differentially_expressed_spliceosome-associated_genes_in_response_to_DNA-PKcs_inhibition_with_1µM_NU7441
Caption: Supplemental tables 1-21
Genes (124): NCBP1 LSM6 AQR SRSF9 SF3A3 SRSF7 SNRPD1 PRPF38A THOC3 LSM2 SART1 SLU7 ZMAT2 ACIN1 U2AF1 SF3A2 PHF5A LSM8 SNRPB2 PUF60 PRPF38B HSPA8 TXNL4A SRSF10 HSPA2 SNRNP40 SNRPC LSM3 CDC40 SF3A1 SNRNP200 SF3B1 PPIL1 WBP11 PRPF6 SNW1 PLRG1 SRSF8 SF3B4 SNRPA1 SRSF2 CHERP BUD31 EFTUD2 TRA2B SNRPD3 NCBP2 DHX8 TRA2A RBM17 SNRPB TCERG1 XAB2 SNRPD2 PRPF40A RBMX SNRNP27 SRSF4 PRPF4 SNRPG MAGOHB SRSF3 PRPF19 SRSF5 HNRNPC RBM22 PQBP1 HNRNPA1 ALYREF HSPA1B HSPA1A SRSF6 THOC2 RBM8A LSM4 HNRNPU SF3B2 CDC5L USP39 PCBP1 SYF2 PRPF8 HNRNPM PRPF18 SMNDC1 DHX38 CCDC12 CTNNBL1 HNRNPA1L2 PRPF3 ISY1 PRPF40B SNU13 THOC1 PPIE PPIH DDX46 DHX16 SF3B3 SNRPA U2AF2 HNRNPK DDX39B SF3B5 U2SURP SF3B6 DDX42 SRSF1 LSM7 PRPF31 CWC15 SNRPE SNRPF DDX23 LSM5 CRNKL1 DHX15 RBM25 MAGOH EIF4A3 DDX5 BCAS2 SNRNP70 HNRNPA3

Column: jci-133-169200-s102.xlsx-Table_S19_Spliceosome_DEG_Daro-Unnamed_3
Caption: Supplemental tables 1-21
Genes (83): SF3B5 PPIH LSM3 CTNNBL1 TRA2A SRSF7 EIF4A3 PPIL1 SNRPA1 SNRPF SNRPA HSPA1B RBM22 USP39 MAGOH SMNDC1 SART1 SNRPD2 LSM5 DHX15 SF3B4 SNRPD1 HSPA6 SNRPD3 SNRPE SNRPB2 SF3B6 RBM17 HNRNPA1L2 PHF5A SRSF9 NCBP2 SNRNP40 PUF60 SRSF3 HNRNPA1 SF3A2 SF3B3 LSM6 LSM4 DDX23 PRPF4 SRSF6 HNRNPM THOC3 BCAS2 RBM25 PRPF19 CWC15 SYF2 LSM2 EFTUD2 HSPA8 PQBP1 HSPA1L SNRPC U2AF2 SNU13 SNRPB MAGOHB SRSF2 SNRPG HNRNPK HSPA1A LSM8 NCBP1 LSM7 SF3A3 WBP11 SRSF8 HSPA2 SRSF1 TXNL4A DDX46 ISY1 CHERP XAB2 RBMX ALYREF HNRNPC PRPF3 PCBP1 TCERG1

Column: jci-133-169200-s102.xlsx-Table_S19_Spliceosome_DEG_Daro-Unnamed_6
Caption: Supplemental tables 1-21
Genes (75): SNRPD3 MAGOHB LSM5 CDC5L SNW1 TRA2A SMNDC1 TXNL4A CWC15 DHX15 SF3A3 USP39 WBP11 SF3B3 HSPA1A SRSF9 U2AF2 LSM7 SNU13 SART1 SRSF8 SF3A2 SNRPD2 HNRNPM PPIH HSPA8 DDX23 SRSF7 LSM3 ISY1 RBM25 HNRNPC SRSF1 SF3B5 PCBP1 LSM2 ALYREF SNRPE HSPA1B PRPF4 CTNNBL1 SNRNP40 RBM22 PQBP1 SNRPG SRSF3 SNRPF SNRPA1 SNRPB2 EFTUD2 PUF60 SF3B6 LSM6 NCBP1 EIF4A3 SNRPD1 SRSF2 RBMX DDX46 XAB2 BUD31 BCAS2 SNRPC THOC3 SRSF4 HNRNPA1 LSM4 SF3B4 MAGOH DHX38 PRPF3 SNRPB PPIL1 PRPF6 CHERP

Column: jci-133-169200-s102.xlsx-Table_S21_DDR_associated_genes-Unnamed_15
Caption: Supplemental tables 1-21
Genes (146): LIG1 HCLS1 XPC SNAPC4 GTF2H5 POLR2D POLR2K RAD51 POLR2I DAD1 POLD4 POLR2H BCAM POLR3GL RNMT SUPT4H1 NELFB SDCBP UPF3B POLR1D MPC2 IMPDH2 SAC3D1 POLA2 POLR2E TP53 RAD52 TAF9 CANT1 SEC61A1 NELFCD POLA1 ITPA SRSF6 RBX1 ARL6IP1 POLR2C GUK1 ADA GMPR2 DGUOK HPRT1 ERCC1 NME4 POLE4 CETN2 UMPS GTF2H1 TSG101 TAF13 POLR2G ERCC3 DUT EDF1 USP11 SURF1 NELFE CLP1 SF3A3 COX17 ERCC4 CCNO POLD1 RAE1 NT5C RFC2 DGCR8 PCNA ZWINT SSRP1 POLD3 NME3 DDB2 TYMS ERCC2 DDB1 POLR2A RFC4 VPS37B TARBP2 NUDT9 GTF3C5 STX3 PRIM1 NPR2 ELL RFC3 ERCC8 VPS37D FEN1 POLR2F SMAD5 GTF2F1 REV3L MPG ERCC5 PNP AK1 NUDT21 CMPK2 PDE4B EIF1B TMED2 TAF1C POLB POLR1C RPA2 POLR3C CSTF3 RRM2B AGO4 VPS28 GTF2B SNAPC5 TK2 NCBP2 NT5C3A BCAP31 ALYREF GTF2A2 SUPT5H AK3 GPX4 TAF6 ADCY6 POLL POLR1H NME1 RALA TAF12 MRPL40 RFC5 APRT AAAS ZNF707 POLH DCTN4 NFX1 GTF2H3 POM121 POLR2J ELOA ADRM1 RPA3 BRF2 TAF10

Column: jci-133-169200-s103.xlsx-1E-Unnamed_0
Caption: Supporting data values
Genes (72): RPS9 RPL10 CPSF7 PC RPL24 NUCLEOLIN PATZ1 CLTC SNRNP200 SF3A3 CFL1 SF3B2 NOP56 TMPO H2BC13 GTF3C3 PAF1 PABPC1 AHNAK TAF15 EP400 SNW1 PSMD2 NSD3 HSPB1 RPL13 PRCC RPL21 RPL13A MBD2 RBMX TNRC18 BCAS2 DDX21 PRDX1 HNRNPA3 THRAP3 MEF2D TUBA1B SRSF10 DYNC1H1 XRCC5 DSG2 SMARCA5 SRSF7 RPL7 GTF3C1 WTAP JUP ACACA CAPZA1 SART1 PABPN1 U2AF2 RBMXL1 EPM2AIP1 MDN1 DPF2 TEX10 SAFB MCCC2 RPL17 PLEC RPL28 PPIA PRPF40A HSPA1B HSPA9 NFIX PRPF8 RBM17 SF3B3

Column: jci-133-169200-s103.xlsx-S3E-Unnamed_0
Caption: Supporting data values
Genes (6): XRCC5 XRCC6 SF3B3 CCNA2 UBE2C KLK2

Column: jci-133-169200-s103.xlsx-S13-Unnamed_0
Caption: Supporting data values
Genes (5): FKBP5 PRKDC CCNA2 CDC20 TMPRSS2
